Paper: PMC10659276
Source: Rummagene, which extracts columns of genes from supplementary tables. Genes are given as human symbols even where the study used another organism, and not in the table's order.

Column: media-5.xlsx-Sheet1-Immunofluorescence
Caption: primary antibodies diluted in antibody dilution buffer (0.3% Triton, 1% BSA in PBS) overnight (**Table S5**)
Genes (15): TJP1, EOMES, SOX2, FGF17, CYP26A1, GAPDH, CDX2, CDH1, TBX6, MESP1, TBXT, FN1, RSPO3, SOX17, NODAL
